Paper: PMC3566005 (part 1 of 2)
Gene lists read by software from the paper's tables and supplementary files (Rummagene). Names were converted to human gene symbols, whatever the organism studied; row order is not kept.

Column: pone.0055596.s004.xls-Sig_genes-Gene_Name
Caption: patients included 8q22–24, 16p13, and 20q13 for gains and 1p12–13 and 9p21 for losses (**File S4**)  List of CNV genes in at least 3 out of 6 patients. (XLS)  Click here for additional data file
Genes (145): ADCK5, ADCY8, ADGRB1, AGO2, ANKRD46, ANXA13, ARC, ARHGAP39, ASAP1, ATAD2, BOP1, C8orf76, CATSPERQ, CCN4, CDKN2A, CHRAC1, COX6C, CPQ, CPSF1, CYP11B1, CYP11B2, CYRIB, DENND3, DERL1, DNAAF11, EBAG9, EEF1D, ENY2, ERICH5, FAM91A1, FBXL6, FBXO32, FBXO43, FER1L6, FOXH1, GDF6, GFUS, GLI4, GML, GPIHBP1, GPR20, GPT, GSDMD, HSF1, JRK, KCNK9, KCNS2, KCNV1, KIFC2, KLHL38, LRATD2, LRIG2, LRRC14, LRRC24, LY6D, LY6E, LY6H, LY6K, LYNX1, LYPD2, MAFA, MPG, MROH6, MTERF3, MTSS1, MYC, NAPRT, NDRG1, NDUFB9, NIPAL2, NKX6-2, NSMCE2, NTAQ1, NUDCD1, OSR2, PABPC1, PCMTD2, PHF20L1, PKHD1L1, POLR2K, POLR3K, POP1, PPP1R16A, PSCA, PTDSS1, PTK2, PTP4A3, PYCR3, RECQL4, RGS22, RHBDF1, RHPN1, RIDA, RNF139, RNF19A, RPL30, SACK1A, SCX, SDC2, SLA, SLC16A1, SLC33A2, SLC39A4, SLC45A4, SLC52A2, SLURP1, SNRNP25, SNX31, SOX18, SPAG1, SQLE, ST3GAL1, STK3, SYBU, TATDN1, TBC1D31, TG, THEM6, TIGD5, TMEM65, TMEM71, TMEM74, TONSL, TOP1MT, TRAPPC9, TRHR, TRIB1, TSNARE1, TSPYL5, TYW2, UQCRB, VPS13B, VPS28, WASHC5, YWHAZ, ZC3H3, ZFAT, ZFP41, ZFTRAF1, ZHX1, ZHX2, ZNF251, ZNF572, ZNF696, ZNF706

Column: pone.0055596.s002.xls-DEG_list-UP_regulated_in_cancer
Caption: is described in the File S8, and the list of DEGs is provided in **File S2**  List of differentially expressed genes and isoforms (DEGs and DEIs). (XLS)  Click here for additional data file
Genes (514): ABCB9, ABCC3, ACE2, ACHE, ACSM3, ACY3, ADAM28, ADAMTS14, ADGRF1, AGR2, AHNAK2, AK4, ALDH18A1, ALDH1L1, ALDH3B2, AMBP, ANKRD22, ANLN, ARHGAP40, ARHGEF19, ARHGEF38, ARSL, ATAD2, ATP10B, ATP1B1, ATP6V0A4, AURKB, B3GNT3, B4GALNT3, BACE2, BARX2, BCAS1, BCL2L14, BCL2L15, BIRC5, BLNK, BNIP5, BUB1, BUB1B, C2CD4A, C2orf15, C4BPB, C6orf141, CA9, CABYR, CAPN12, CAPN13, CAPN5, CAPN8, CAPNS2, CATSPERB, CBLC, CCDC160, CCN4, CCN6, CCNB1, CCNB2, CCNE1, CCNO, CCSER1, CD180, CD19, CD1A, CD207, CD24, CD79A, CDC20, CDC45, CDC6, CDCA3, CDCA5, CDCA7, CDCA8, CDH1, CDH3, CDKN3, CEACAM1, CEACAM5, CEACAM6, CENPF, CENPK, CEP55, CES3, CFB, CHAD, CHEK1, CHODL, CHRDL2, CHRNB1, CHST6, CILP, CILP2, CIT, CLDN10, CLDN2, CLDN3, CLDN4, CLDN9, CLEC5A, CLIC6, COL10A1, COL11A1, COL17A1, COL1A1, COL3A1, COL5A2, COL9A2, COMP, CP, CR2, CRABP2, CRLF1, CST1, CST2, CTHRC1, CXCL13, CXCL14, CXCL17, DEPTOR, DERL3, DIO1, DIO2, DLGAP5, DNA2, DNAH14, DNAJC12, DNAJC22, DOK5, DPEP1, DPP4, DSP, ECT2, EEF1A2, EFCAB13, EFHC2, EFNA3, EFNA4, EFNA5, EGLN3, EHF, ENC1, ENPP3, ENPP5, EPCAM, EPHB2, EPHX3, ERI2, ERICH5, ERN2, ERO1A, ERV3-1, ESPN, ESRP1, ETV4, EYA2, F2RL1, FA2H, FAM111B, FAP, FBXO16, FBXO32, FCGBP, FCRL2, FCRL5, FCRLA, FDCSP, FERMT1, FGD6, FGF11, FHL2, FOXA3, FOXM1, FRK, FUCA1, FUT2, FUT3, FUT8, GALNT14, GALNT6, GALNT7, GATM, GCNT1, GCNT3, GDF15, GFRA3, GGCT, GINS2, GJB1, GJB2, GLB1L2, GLB1L3, GMDS, GOLGA7B, GOLM1, GPR160, GPR87, GPT2, GPX2, GRAMD2B, GREM1, GRHL1, GRHL2, GSDMB, GSDMC, GYG2, H2AC8, H2BC5, HABP2, HCAR1, HELLS, HHLA2, HKDC1, HMGB3, HMMR, HOOK1, HOXA10, HOXB2, HOXB7, HOXB9, HOXC10, HOXC11, HOXC4, HOXC6, HOXD1, HS3ST1, HS6ST2, IGF2BP3, IGFBP2, IGFBP3, IGFL2, IGLL5, IGSF9, IKZF2, IL13RA2, INAVA, IQGAP3, ITGA11, ITGB8, IYD, KCNK5, KCNN4, KCNQ3, KDELR3, KIF11, KIF20A, KIF26B, KIF2C, KIF4A, KLHDC7A, KNOP1, KNTC1, KRT15, KRT16, KRT80, LAD1, LAMP5, LAPTM4B, LDAF1, LEMD1, LGI2, LGR4, LGSN, LRIG3, LRP8, LRRC15, LRRC31, LY6D, LY6E, LYPD1, MACC1, MAD2L1, MAL2, MANEAL, MAP7D2, MB, MCM10, MDK, MELK, MESP1, MEX3A, MFSD6L, MIA, MKI67, MMP1, MMP10, MMP11, MMP7, MND1, MPV17L, MROH6, MSI2, MUC20, MUC21, MX2, MYBL2, MYBPH, MYEOV, MYO3B, MZB1, NAALADL2, NCAPG, NCCRP1, NDC80, NECTIN4, NEK2, NELL1, NHS, NLN, NME1, NQO1, NT5E, NUF2, NUSAP1, OCIAD2, P2RY6, P4HA3, PC, PCDH7, PCLAF, PCP4L1, PCSK1N, PDIA4, PDK1, PDXDC1, PGM2L1, PHKA1, PHLDA2, PIGR, PITX1, PKIB, PKMYT1, PLA2G4E, PLAT, PLAU, PLEK2, PLEKHG7, PLEKHN1, PLEKHS1, PLK1, PLPP2, PNMA8A, PNOC, PODNL1, PODXL2, POF1B, POU2AF1, PPAT, PPP1R14B, PPP1R14D, PPP1R1B, PRAME, PRDX4, PRELID2, PROM1, PROM2, PRSS22, PSAT1, PTK6, PTPRH, PYCR1, QPRT, RAB19, RAB26, RAB27B, RAB38, RAD51AP1, RALGPS2, RAMP1, RASAL1, RCC1, RECQL4, REEP6, RET, RGS17, RHBDL1, RHBDL2, RHOV, RHPN1, RMI2, RNF43, RRM2, S100A2, S100B, S100P, SACK1A, SBK1, SCG5, SCGB3A1, SCIN, SCUBE3, SDC1, SERINC2, SERPIND1, SERTAD4, SEZ6L2, SFRP2, SGK2, SGPP2, SIX1, SIX4, SLC12A2, SLC17A9, SLC25A10, SLC27A2, SLC29A4, SLC2A1, SLC35F2, SLC39A11, SLC41A2, SLC4A11, SLC52A1, SLC5A3, SLC60A1, SLC67A1, SLC6A3, SLC9A7, SLFN13, SMPDL3B, SOWAHB, SOX2, SOX4, SPACA4, SPAG4, SPAG5, SPDEF, SPINK1, SPINT2, SPP1, SPTBN2, SRD5A3, SRPK1, SRPK3, SRPX2, ST14, ST6GALNAC1, STEAP1, STEAP3, STIL, STK31, STK32A, STK39, STRA6, STX1A, STYK1, SUGCT, SULF1, SULT1C2, SUSD4, SYCP2, SYT12, SYT7, TBX15, TBX6, TENM4, TESC, TEX9, TFAP2A, TFAP2C, TFF1, TGFA, THBS2, THNSL1, TK1, TMC5, TMED3, TMEM156, TMEM177, TMEM184A, TMEM45B, TMEM59L, TMEM63C, TMEM92, TMPRSS11E, TMPRSS13, TMPRSS4, TMT1B, TNFRSF17, TNFRSF21, TNS4, TONSL, TOP2A, TOP6BL, TOX3, TPBG, TPX2, TRIM17, TRIM2, TRIM46, TRIM6, TRIP13, TRPV4, TSPAN1, TSPAN6, TUBB2B, TUBB3, TXNDC17, UBE2T, UGT8, UHRF1, UNC5CL, VCAN, VIL1, VSTM2L, VTCN1, WFDC2, WFDC3, XDH, XKRX, ZDHHC9, ZNF117, ZNF486, ZNF572, ZNF774, ZWINT

Column: pone.0055596.s002.xls-DEG_list-DOWN_regulated_in_cancer
Caption: is described in the File S8, and the list of DEGs is provided in **File S2**  List of differentially expressed genes and isoforms (DEGs and DEIs). (XLS)  Click here for additional data file
Genes (891): A2M, ABCA10, ABCA3, ABCA8, ABCA9, ABCB1, ABCG2, ABHD6, ABI3BP, ABLIM3, ABTB1, ACADL, ACE, ACKR1, ACKR3, ACSS3, ACTG2, ACTN2, ACVRL1, ADAM33, ADAMTS1, ADAMTS15, ADAMTS4, ADAMTS8, ADAMTS9, ADAMTSL3, ADAMTSL4, ADARB1, ADCY4, ADGRD1, ADGRE1, ADGRE3, ADGRG3, ADGRL2, ADGRL3, ADH1B, ADIRF, ADM5, ADORA2A, ADRA1A, ADRA1B, ADRA2C, ADRB1, ADRB2, AFAP1L1, AGER, AGTR1, AKAP12, ALDH3B1, ALKAL2, ALOX15, AMIGO1, AMOTL2, ANGPT1, ANGPTL1, ANKRD1, ANKRD29, ANKRD33B, ANO2, ANOS1, ANXA3, ANXA8L1, AOC2, AOC3, AOX1, APLN, APOBEC3A, APOL3, APOLD1, AQP1, AQP4, AQP9, ARAP3, ARC, AREG, ARHGAP29, ARHGAP31, ARHGAP6, ARHGEF10, ARHGEF15, ARHGEF26, ARHGEF4, ARID5A, ARRB1, ART4, ASPA, ATF3, ATOH8, ATP1A2, ATP1B2, AVPI1, B3GALNT1, BAALC, BCHE, BCL6B, BDKRB1, BDNF, BEST1, BEX1, BMP2, BMP5, BMP6, BMPER, BMX, BTNL8, BTNL9, C11orf96, C14orf132, C19orf38, C1QTNF2, C1QTNF7, C1orf115, C2CD4B, C5AR1, C7, CA2, CA4, CACNA2D2, CADM3, CALB2, CALCRL, CAMK2N1, CAMP, CASKIN2, CASS4, CAT, CAV1, CAV2, CAVIN1, CAVIN2, CBFA2T3, CCBE1, CCDC102B, CCDC85A, CCL2, CCL21, CCL23, CCL4, CCL5, CCM2L, CCN1, CCN5, CD101, CD244, CD247, CD274, CD300C, CD300E, CD300LG, CD34, CD36, CD52, CD69, CD93, CDC42EP2, CDH5, CDKN1C, CDO1, CEACAM3, CEBPB, CEBPD, CES1, CETP, CFD, CFP, CGNL1, CH25H, CHI3L2, CHRDL1, CHRM1, CIMAP1C, CITED4, CLDN18, CLDN5, CLEC14A, CLEC1A, CLEC3B, CLEC4E, CLIC3, CLIC5, CMTM2, CNN1, CNRIP1, CNTFR, CNTN6, COL13A1, COL6A5, COL6A6, COLEC10, COLGALT2, CORO2B, COX4I2, COX7A1, COXFA4L2, CPB2, CRIM1, CRIP1, CRISPLD2, CRTAC1, CRYAB, CSF3, CSF3R, CSPG4, CSRNP1, CST7, CTNNAL1, CTSW, CX3CL1, CX3CR1, CXCL2, CXCL3, CXCR1, CXCR2, CYP4B1, CYS1, CYYR1, DAB2IP, DACH1, DAPK2, DAZAP2, DCHS1, DENND2A, DENND3, DEPP1, DES, DIPK1B, DIPK2B, DISP1, DKK2, DLL1, DLL4, DNAJB4, DNASE1L3, DOC2B, DOCK4, DOCK6, DOK2, DPEP2, DPP6, DPT, DUOX1, DUOXA1, DUOXA2, DUSP1, DUSP2, DUSP8, ECRG4, ECSCR, EDN1, EDNRB, EFCC1, EFEMP1, EFNB2, EFR3B, EGFL6, EGFL7, EGR1, EGR2, EGR3, EHD2, ELAPOR2, ELMO1, EMCN, EML1, EMP1, EMP2, EMP3, ENG, ENHO, ENTREP1, EPAS1, EPHB6, ERG, ESAM, EXOC3L1, F10, F2RL3, FABP4, FAM107A, FAM110D, FAM13C, FAM162B, FAM167A, FAM167B, FAM43A, FAR2, FASN, FBLN1, FBLN5, FBN3, FBXL7, FCGR3B, FCN1, FCN3, FCRL6, FERMT2, FEZ1, FFAR2, FFAR4, FGD3, FGD5, FGF18, FGF2, FGFBP2, FGFR4, FGR, FHL1, FHL5, FIBIN, FKBP1B, FLI1, FLNC, FLT4, FMO2, FOLR3, FOS, FOSB, FOSL1, FOSL2, FOXF1, FOXF2, FPR1, FPR2, FRMD3, FSTL3, FUT1, FXYD1, FXYD6, FYN, FZD4, G0S2, GADD45B, GALNT16, GALNT18, GAS2L1, GAS6, GATA2, GATA6, GBP4, GCOM1, GDF10, GFOD1, GHR, GIMAP1, GIMAP5, GIMAP6, GIMAP7, GIMAP8, GIPC2, GIPC3, GJA4, GJA5, GJC2, GJD3, GKN2, GLIPR2, GLT1D1, GMFG, GNG11, GNLY, GPA33, GPBAR1, GPC3, GPD1, GPER1, GPIHBP1, GPM6A, GPM6B, GPR146, GPR153, GPR17, GPR4, GPRC5D, GPRIN2, GPX3, GRIA1, GRK5, GSTM5, GYPC, GZMB, GZMH, GZMM, HACD1, HAS1, HAS2, HBA1, HBA2, HBB, HBEGF, HBG2, HCAR2, HCAR3, HECW2, HEG1, HEYL, HHIP, HIC1, HIGD1B, HK3, HLA-E, HLF, HLX, HMGCS2, HOXA4, HOXA5, HPCAL1, HSPA12B, HSPB2, HSPB6, HSPB7, HSPB8, HYAL1, HYAL2, ICAM2, ID1, ID2, ID3, ID4, IER2, IGFBP6, IGSF10, IL11RA, IL18R1, IL18RAP, IL1B, IL1R2, IL33, IL33R, IL3RA, IL6, IL7R, INKA1, INKA2, INMT, IQCN, IRF1, ITGA5, ITGA8, ITIH5, ITLN1, ITLN2, ITM2A, ITPRIP, JAM2, JCAD, JDP2, JPH1, JUNB, JUND, KANK2, KANK3, KCNJ8, KCNK3, KCNMB4, KDM6B, KHDRBS2, KIAA0040, KIF17, KIF26A, KL, KLF10, KLF13, KLF15, KLF2, KLF4, KLF6, KLF9, KLK11, KLRD1, KLRF1, KRT4, LAMA3, LAMA4, LAMC3, LAMP3, LATS2, LCN6, LDB2, LDLR, LEPR, LGALS2, LGALSL, LGI3, LGI4, LHFPL6, LHX6, LIFR, LILRA1, LILRA2, LILRA5, LILRA6, LILRB2, LILRB3, LIMCH1, LIMS2, LIN7A, LMCD1, LMO2, LMOD1, LMTK1, LPL, LRCH2, LRP4, LRRC32, LRRC36, LRRC4B, LRRN3, LTBP4, LYVE1, MAFF, MAFK, MAL, MAMDC2, MAP2, MAP3K8, MAPK11, MAPK4, MARCO, MASP1, MCAM, MCEMP1, MCOLN3, MDGA1, MEDAG, MEFV, MEIS1, MFAP4, MFNG, MFSD2A, MGAT3, MME, MMP19, MMP25, MMP28, MMRN1, MMRN2, MRGPRF, MSRB3, MT1A, MT1M, MT1X, MT2A, MYADM, MYC, MYCT1, MYH10, MYH11, MYL9, MYO1F, MYOC, MYRF, N4BP2L2, N4BP3, NCF1, NCKAP5, NDNF, NDRG2, NDRG4, NDST1, NEBL, NECAB1, NEDD9, NES, NFASC, NFATC1, NFIL3, NFKBIA, NHSL1, NKD1, NKD2, NKG7, NLRC4, NMUR1, NOSTRIN, NOTCH1, NOTCH4, NOTUM, NOVA2, NPNT, NPR1, NPR3, NR4A1, NR4A2, NR4A3, NR5A2, NRARP, NRGN, NRN1, NTNG1, NXF3, NXPH3, OASL, ODAM, OGN, OLFM1, OLFML1, OLFML2A, OLR1, OSCAR, OSR1, OTUD1, OTULINL, P2RY1, P2RY14, P3H2, PADI4, PALD1, PCDH12, PCDH17, PCDHA12, PCDHGA2, PCDHGB7, PCOLCE2, PCSK9, PDE1C, PDE2A, PDE4C, PDE5A, PDGFB, PDK4, PDLIM2, PDZD2, PDZD4, PEAR1, PEBP4, PECAM1, PER1, PGM5, PHACTR1, PHEX, PHLDB2, PHOSPHO1, PI16, PID1, PITPNM2, PKDCC, PKIG, PKN3, PKNOX2, PLA1A, PLA2G1B, PLA2G2A, PLA2G4F, PLA2G5, PLAC9, PLEKHH2, PLLP, PLPP3, PNMT, PNPLA6, POLR3H, PPARG, PPARGC1A, PPBP, PPM1F, PPP1R14A, PPP1R15A, PPP1R16B, PRAM1, PRELP, PREX1, PRF1, PRG4, PRKCE, PRKG2, PRX, PTGDS, PTGER2, PTGER4, PTGIR, PTGIS, PTH1R, PTN, PTPN21, PTPRB, PTPRM, PXDC1, QRICH2, RAB40A, RADIL, RAI2, RAMP2, RAMP3, RAPGEF4, RASGRP2, RASGRP4, RASIP1, RASL12, RBP4, RCAN1, RECK, REEP1, RELN, REM1, RETN, RFLNB, RFX2, RGCC, RGS2, RGS9, RHOB, RHOJ, RIPOR1, RND1, RNF122, RNF182, ROBO2, ROBO4, RRAS, RSPO1, RSPO2, RSPO4, RTKN2, RTN1, RXFP1, S100A12, S100A3, S100A4, S100A8, S1PR1, S1PR4, S1PR5, SAMD14, SAMD5, SASH1, SBSPON, SCARA5, SCN4B, SCN7A, SCUBE1, SEC14L6, SELE, SELP, SEMA3B, SEMA3F, SEMA3G, SEMA5A, SEMA6A, SEMA6D, SERPINB2, SERPING1, SERTAD1, SERTM1, SFTPA1, SFTPA2, SFTPC, SFTPD, SGCA, SGCE, SGCG, SH2D1B, SH2D3C, SH3BP5, SH3GL3, SHANK3, SHISA3, SHROOM4, SIK1, SLC11A1, SLC19A1, SLC19A3, SLC1A1, SLC25A25, SLC2A3, SLC2A6, SLC39A8, SLC5A4, SLC5A9, SLC6A4, SLCO2A1, SLIT2, SLIT3, SMAD6, SNAI1, SNX22, SOCS2, SOCS3, SOSTDC1, SOX17, SOX18, SOX7, SPARCL1, SPN, SPOCK2, SPRYD7, SPTBN1, SRPX, SSTR1, ST6GALNAC2, ST6GALNAC3, ST6GALNAC5, ST8SIA6, STAC, STARD13, STARD8, STARD9, STC2, STX11, STXBP6, SULT1C4, SVEP1, SYDE1, SYNE3, SYNM, SYNPO, SYT15, TACC1, TAL1, TAMALIN, TARP, TBX2, TBX21, TBX3, TBX4, TBX5, TBXA2R, TCEAL2, TCF21, TDRD10, TEAD4, TEK, TENT5B, TGFBR3, TGM1, THBD, THSD1, THSD4, TIE1, TIMP3, TINCR, TIPE3, TMEM100, TMEM108, TMEM139, TMEM150B, TMEM178A, TMEM204, TMEM74B, TMEM88, TMOD1, TMSB15A, TNF, TNFAIP3, TNFRSF10D, TNNC1, TNNT2, TNS1, TNS2, TNXB, TOM1L2, TOX2, TPPP, TRPC6, TRPV2, TSPAN18, TSPAN7, TTLL7, TUBB1, TUBB6, TWIST2, UNC13D, UPK3B, USHBP1, VAMP5, VEGFD, VGLL3, VIP, VIPR1, VSIG4, VSIR, VTN, VWF, WASF3, WFDC1, WFS1, WIF1, WNT11, WNT2, WNT2B, WNT3A, WNT9A, WT1, WWC2, YPEL4, ZBED2, ZBTB16, ZDHHC14, ZFP36, ZNF331, ZNF366, ZNF423

Column: pone.0055596.s002.xls-DEG_reads_edgeR_FVKM_2fold-Gene_Symbol
Caption: is described in the File S8, and the list of DEGs is provided in **File S2**  List of differentially expressed genes and isoforms (DEGs and DEIs). (XLS)  Click here for additional data file
Genes (1405): A2M, ABCA10, ABCA3, ABCA8, ABCA9, ABCB1, ABCB9, ABCC3, ABCG2, ABHD6, ABI3BP, ABLIM3, ABTB1, ACADL, ACE, ACE2, ACHE, ACKR1, ACKR3, ACSM3, ACSS3, ACTG2, ACTN2, ACVRL1, ACY3, ADAM28, ADAM33, ADAMTS1, ADAMTS14, ADAMTS15, ADAMTS4, ADAMTS8, ADAMTS9, ADAMTSL3, ADAMTSL4, ADARB1, ADCY4, ADGRD1, ADGRE1, ADGRE3, ADGRF1, ADGRG3, ADGRL2, ADGRL3, ADH1B, ADIRF, ADM5, ADORA2A, ADRA1A, ADRA1B, ADRA2C, ADRB1, ADRB2, AFAP1L1, AGER, AGR2, AGTR1, AHNAK2, AK4, AKAP12, ALDH18A1, ALDH1L1, ALDH3B1, ALDH3B2, ALKAL2, ALOX15, AMBP, AMIGO1, AMOTL2, ANGPT1, ANGPTL1, ANKRD1, ANKRD22, ANKRD29, ANKRD33B, ANLN, ANO2, ANOS1, ANXA3, ANXA8L1, AOC2, AOC3, AOX1, APLN, APOBEC3A, APOL3, APOLD1, AQP1, AQP4, AQP9, ARAP3, ARC, AREG, ARHGAP29, ARHGAP31, ARHGAP40, ARHGAP6, ARHGEF10, ARHGEF15, ARHGEF19, ARHGEF26, ARHGEF38, ARHGEF4, ARID5A, ARRB1, ARSL, ART4, ASPA, ATAD2, ATF3, ATOH8, ATP10B, ATP1A2, ATP1B1, ATP1B2, ATP6V0A4, AURKB, AVPI1, B3GALNT1, B3GNT3, B4GALNT3, BAALC, BACE2, BARX2, BCAS1, BCHE, BCL2L14, BCL2L15, BCL6B, BDKRB1, BDNF, BEST1, BEX1, BIRC5, BLNK, BMP2, BMP5, BMP6, BMPER, BMX, BNIP5, BTNL8, BTNL9, BUB1, BUB1B, C11orf96, C14orf132, C19orf38, C1QTNF2, C1QTNF7, C1orf115, C2CD4A, C2CD4B, C2orf15, C4BPB, C5AR1, C6orf141, C7, CA2, CA4, CA9, CABYR, CACNA2D2, CADM3, CALB2, CALCRL, CAMK2N1, CAMP, CAPN12, CAPN13, CAPN5, CAPN8, CAPNS2, CASKIN2, CASS4, CAT, CATSPERB, CAV1, CAV2, CAVIN1, CAVIN2, CBFA2T3, CBLC, CCBE1, CCDC102B, CCDC160, CCDC85A, CCL2, CCL21, CCL23, CCL4, CCL5, CCM2L, CCN1, CCN4, CCN5, CCN6, CCNB1, CCNB2, CCNE1, CCNO, CCSER1, CD101, CD180, CD19, CD1A, CD207, CD24, CD244, CD247, CD274, CD300C, CD300E, CD300LG, CD34, CD36, CD52, CD69, CD79A, CD93, CDC20, CDC42EP2, CDC45, CDC6, CDCA3, CDCA5, CDCA7, CDCA8, CDH1, CDH3, CDH5, CDKN1C, CDKN3, CDO1, CEACAM1, CEACAM3, CEACAM5, CEACAM6, CEBPB, CEBPD, CENPF, CENPK, CEP55, CES1, CES3, CETP, CFB, CFD, CFP, CGNL1, CH25H, CHAD, CHEK1, CHI3L2, CHODL, CHRDL1, CHRDL2, CHRM1, CHRNB1, CHST6, CILP, CILP2, CIMAP1C, CIT, CITED4, CLDN10, CLDN18, CLDN2, CLDN3, CLDN4, CLDN5, CLDN9, CLEC14A, CLEC1A, CLEC3B, CLEC4E, CLEC5A, CLIC3, CLIC5, CLIC6, CMTM2, CNN1, CNRIP1, CNTFR, CNTN6, COL10A1, COL11A1, COL13A1, COL17A1, COL1A1, COL3A1, COL5A2, COL6A5, COL6A6, COL9A2, COLEC10, COLGALT2, COMP, CORO2B, COX4I2, COX7A1, COXFA4L2, CP, CPB2, CR2, CRABP2, CRIM1, CRIP1, CRISPLD2, CRLF1, CRTAC1, CRYAB, CSF3, CSF3R, CSPG4, CSRNP1, CST1, CST2, CST7, CTHRC1, CTNNAL1, CTSW, CX3CL1, CX3CR1, CXCL13, CXCL14, CXCL17, CXCL2, CXCL3, CXCR1, CXCR2, CYP4B1, CYS1, CYYR1, DAB2IP, DACH1, DAPK2, DAZAP2, DCHS1, DENND2A, DENND3, DEPP1, DEPTOR, DERL3, DES, DIO1, DIO2, DIPK1B, DIPK2B, DISP1, DKK2, DLGAP5, DLL1, DLL4, DNA2, DNAH14, DNAJB4, DNAJC12, DNAJC22, DNASE1L3, DOC2B, DOCK4, DOCK6, DOK2, DOK5, DPEP1, DPEP2, DPP4, DPP6, DPT, DSP, DUOX1, DUOXA1, DUOXA2, DUSP1, DUSP2, DUSP8, ECRG4, ECSCR, ECT2, EDN1, EDNRB, EEF1A2, EFCAB13, EFCC1, EFEMP1, EFHC2, EFNA3, EFNA4, EFNA5, EFNB2, EFR3B, EGFL6, EGFL7, EGLN3, EGR1, EGR2, EGR3, EHD2, EHF, ELAPOR2, ELMO1, EMCN, EML1, EMP1, EMP2, EMP3, ENC1, ENG, ENHO, ENPP3, ENPP5, ENTREP1, EPAS1, EPCAM, EPHB2, EPHB6, EPHX3, ERG, ERI2, ERICH5, ERN2, ERO1A, ERV3-1, ESAM, ESPN, ESRP1, ETV4, EXOC3L1, EYA2, F10, F2RL1, F2RL3, FA2H, FABP4, FAM107A, FAM110D, FAM111B, FAM13C, FAM162B, FAM167A, FAM167B, FAM43A, FAP, FAR2, FASN, FBLN1, FBLN5, FBN3, FBXL7, FBXO16, FBXO32, FCGBP, FCGR3B, FCN1, FCN3, FCRL2, FCRL5, FCRL6, FCRLA, FDCSP, FERMT1, FERMT2, FEZ1, FFAR2, FFAR4, FGD3, FGD5, FGD6, FGF11, FGF18, FGF2, FGFBP2, FGFR4, FGR, FHL1, FHL2, FHL5, FIBIN, FKBP1B, FLI1, FLNC, FLT4, FMO2, FOLR3, FOS, FOSB, FOSL1, FOSL2, FOXA3, FOXF1, FOXF2, FOXM1, FPR1, FPR2, FRK, FRMD3, FSTL3, FUCA1, FUT1, FUT2, FUT3, FUT8, FXYD1, FXYD6, FYN, FZD4, G0S2, GADD45B, GALNT14, GALNT16, GALNT18, GALNT6, GALNT7, GAS2L1, GAS6, GATA2, GATA6, GATM, GBP4, GCNT1, GCNT3, GCOM1, GDF10, GDF15, GFOD1, GFRA3, GGCT, GHR, GIMAP1, GIMAP5, GIMAP6, GIMAP7, GIMAP8, GINS2, GIPC2, GIPC3, GJA4, GJA5, GJB1, GJB2, GJC2, GJD3, GKN2, GLB1L2, GLB1L3, GLIPR2, GLT1D1, GMDS, GMFG, GNG11, GNLY, GOLGA7B, GOLM1, GPA33, GPBAR1, GPC3, GPD1, GPER1, GPIHBP1, GPM6A, GPM6B, GPR146, GPR153, GPR160, GPR17, GPR4, GPR87, GPRC5D, GPRIN2, GPT2, GPX2, GPX3, GRAMD2B, GREM1, GRHL1, GRHL2, GRIA1, GRK5, GSDMB, GSDMC, GSTM5, GYG2, GYPC, GZMB, GZMH, GZMM, H2AC8, H2BC5, HABP2, HACD1, HAS1, HAS2, HBA1, HBA2, HBB, HBEGF, HBG2, HCAR1, HCAR2, HCAR3, HECW2, HEG1, HELLS, HEYL, HHIP, HHLA2, HIC1, HIGD1B, HK3, HKDC1, HLA-E, HLF, HLX, HMGB3, HMGCS2, HMMR, HOOK1, HOXA10, HOXA4, HOXA5, HOXB2, HOXB7, HOXB9, HOXC10, HOXC11, HOXC4, HOXC6, HOXD1, HPCAL1, HS3ST1, HS6ST2, HSPA12B, HSPB2, HSPB6, HSPB7, HSPB8, HYAL1, HYAL2, ICAM2, ID1, ID2, ID3, ID4, IER2, IGF2BP3, IGFBP2, IGFBP3, IGFBP6, IGFL2, IGLL5, IGSF10, IGSF9, IKZF2, IL11RA, IL13RA2, IL18R1, IL18RAP, IL1B, IL1R2, IL33, IL33R, IL3RA, IL6, IL7R, INAVA, INKA1, INKA2, INMT, IQCN, IQGAP3, IRF1, ITGA11, ITGA5, ITGA8, ITGB8, ITIH5, ITLN1, ITLN2, ITM2A, ITPRIP, IYD, JAM2, JCAD, JDP2, JPH1, JUNB, JUND, KANK2, KANK3, KCNJ8, KCNK3, KCNK5, KCNMB4, KCNN4, KCNQ3, KDELR3, KDM6B, KHDRBS2, KIAA0040, KIF11, KIF17, KIF20A, KIF26A, KIF26B, KIF2C, KIF4A, KL, KLF10, KLF13, KLF15, KLF2, KLF4, KLF6, KLF9, KLHDC7A, KLK11, KLRD1, KLRF1, KNOP1, KNTC1, KRT15, KRT16, KRT4, KRT80, LAD1, LAMA3, LAMA4, LAMC3, LAMP3, LAMP5, LAPTM4B, LATS2, LCN6, LDAF1, LDB2, LDLR, LEMD1, LEPR, LGALS2, LGALSL, LGI2, LGI3, LGI4, LGR4, LGSN, LHFPL6, LHX6, LIFR, LILRA1, LILRA2, LILRA5, LILRA6, LILRB2, LILRB3, LIMCH1, LIMS2, LIN7A, LMCD1, LMO2, LMOD1, LMTK1, LPL, LRCH2, LRIG3, LRP4, LRP8, LRRC15, LRRC31, LRRC32, LRRC36, LRRC4B, LRRN3, LTBP4, LY6D, LY6E, LYPD1, LYVE1, MACC1, MAD2L1, MAFF, MAFK, MAL, MAL2, MAMDC2, MANEAL, MAP2, MAP3K8, MAP7D2, MAPK11, MAPK4, MARCO, MASP1, MB, MCAM, MCEMP1, MCM10, MCOLN3, MDGA1, MDK, MEDAG, MEFV, MEIS1, MELK, MESP1, MEX3A, MFAP4, MFNG, MFSD2A, MFSD6L, MGAT3, MIA, MKI67, MME, MMP1, MMP10, MMP11, MMP19, MMP25, MMP28, MMP7, MMRN1, MMRN2, MND1, MPV17L, MRGPRF, MROH6, MSI2, MSRB3, MT1A, MT1M, MT1X, MT2A, MUC20, MUC21, MX2, MYADM, MYBL2, MYBPH, MYC, MYCT1, MYEOV, MYH10, MYH11, MYL9, MYO1F, MYO3B, MYOC, MYRF, MZB1, N4BP2L2, N4BP3, NAALADL2, NCAPG, NCCRP1, NCF1, NCKAP5, NDC80, NDNF, NDRG2, NDRG4, NDST1, NEBL, NECAB1, NECTIN4, NEDD9, NEK2, NELL1, NES, NFASC, NFATC1, NFIL3, NFKBIA, NHS, NHSL1, NKD1, NKD2, NKG7, NLN, NLRC4, NME1, NMUR1, NOSTRIN, NOTCH1, NOTCH4, NOTUM, NOVA2, NPNT, NPR1, NPR3, NQO1, NR4A1, NR4A2, NR4A3, NR5A2, NRARP, NRGN, NRN1, NT5E, NTNG1, NUF2, NUSAP1, NXF3, NXPH3, OASL, OCIAD2, ODAM, OGN, OLFM1, OLFML1, OLFML2A, OLR1, OSCAR, OSR1, OTUD1, OTULINL, P2RY1, P2RY14, P2RY6, P3H2, P4HA3, PADI4, PALD1, PC, PCDH12, PCDH17, PCDH7, PCDHA12, PCDHGA2, PCDHGB7, PCLAF, PCOLCE2, PCP4L1, PCSK1N, PCSK9, PDE1C, PDE2A, PDE4C, PDE5A, PDGFB, PDIA4, PDK1, PDK4, PDLIM2, PDXDC1, PDZD2, PDZD4, PEAR1, PEBP4, PECAM1, PER1, PGM2L1, PGM5, PHACTR1, PHEX, PHKA1, PHLDA2, PHLDB2, PHOSPHO1, PI16, PID1, PIGR, PITPNM2, PITX1, PKDCC, PKIB, PKIG, PKMYT1, PKN3, PKNOX2, PLA1A, PLA2G1B, PLA2G2A, PLA2G4E, PLA2G4F, PLA2G5, PLAC9, PLAT, PLAU, PLEK2, PLEKHG7, PLEKHH2, PLEKHN1, PLEKHS1, PLK1, PLLP, PLPP2, PLPP3, PNMA8A, PNMT, PNOC, PNPLA6, PODNL1, PODXL2, POF1B, POLR3H, POU2AF1, PPARG, PPARGC1A, PPAT, PPBP, PPM1F, PPP1R14A, PPP1R14B, PPP1R14D, PPP1R15A, PPP1R16B, PPP1R1B, PRAM1, PRAME, PRDX4, PRELID2, PRELP, PREX1, PRF1, PRG4, PRKCE, PRKG2, PROM1, PROM2, PRSS22, PRX, PSAT1, PTGDS, PTGER2, PTGER4, PTGIR, PTGIS, PTH1R, PTK6, PTN, PTPN21, PTPRB, PTPRH, PTPRM, PXDC1, PYCR1, QPRT, QRICH2, RAB19, RAB26, RAB27B, RAB38, RAB40A, RAD51AP1, RADIL, RAI2, RALGPS2, RAMP1, RAMP2, RAMP3, RAPGEF4, RASAL1, RASGRP2, RASGRP4, RASIP1, RASL12, RBP4, RCAN1, RCC1, RECK, RECQL4, REEP1, REEP6, RELN, REM1, RET, RETN, RFLNB, RFX2, RGCC, RGS17, RGS2, RGS9, RHBDL1, RHBDL2, RHOB, RHOJ, RHOV, RHPN1, RIPOR1, RMI2, RND1, RNF122, RNF182, RNF43, ROBO2, ROBO4, RRAS, RRM2, RSPO1, RSPO2, RSPO4, RTKN2, RTN1, RXFP1, S100A12, S100A2, S100A3, S100A4, S100A8, S100B, S100P, S1PR1, S1PR4, S1PR5, SACK1A, SAMD14, SAMD5, SASH1, SBK1, SBSPON, SCARA5, SCG5, SCGB3A1, SCIN, SCN4B, SCN7A, SCUBE1, SCUBE3, SDC1, SEC14L6, SELE, SELP, SEMA3B, SEMA3F, SEMA3G, SEMA5A, SEMA6A, SEMA6D, SERINC2, SERPINB2, SERPIND1, SERPING1, SERTAD1, SERTAD4, SERTM1, SEZ6L2, SFRP2, SFTPA1, SFTPA2, SFTPC, SFTPD, SGCA, SGCE, SGCG, SGK2, SGPP2, SH2D1B, SH2D3C, SH3BP5, SH3GL3, SHANK3, SHISA3, SHROOM4, SIK1, SIX1, SIX4, SLC11A1, SLC12A2, SLC17A9, SLC19A1, SLC19A3, SLC1A1, SLC25A10, SLC25A25, SLC27A2, SLC29A4, SLC2A1, SLC2A3, SLC2A6, SLC35F2, SLC39A11, SLC39A8, SLC41A2, SLC4A11, SLC52A1, SLC5A3, SLC5A4, SLC5A9, SLC60A1, SLC67A1, SLC6A3, SLC6A4, SLC9A7, SLCO2A1, SLFN13, SLIT2, SLIT3, SMAD6, SMPDL3B, SNAI1, SNX22, SOCS2, SOCS3, SOSTDC1, SOWAHB, SOX17, SOX18, SOX2, SOX4, SOX7, SPACA4, SPAG4, SPAG5, SPARCL1, SPDEF, SPINK1, SPINT2, SPN, SPOCK2, SPP1, SPRYD7, SPTBN1, SPTBN2, SRD5A3, SRPK1, SRPK3, SRPX, SRPX2, SSTR1, ST14, ST6GALNAC1, ST6GALNAC2, ST6GALNAC3, ST6GALNAC5, ST8SIA6, STAC, STARD13, STARD8, STARD9, STC2, STEAP1, STEAP3, STIL, STK31, STK32A, STK39, STRA6, STX11, STX1A, STXBP6, STYK1, SUGCT, SULF1, SULT1C2, SULT1C4, SUSD4, SVEP1, SYCP2, SYDE1, SYNE3, SYNM, SYNPO, SYT12, SYT15, SYT7, TACC1, TAL1, TAMALIN, TARP, TBX15, TBX2, TBX21, TBX3, TBX4, TBX5, TBX6, TBXA2R, TCEAL2, TCF21, TDRD10, TEAD4, TEK, TENM4, TENT5B, TESC, TEX9, TFAP2A, TFAP2C, TFF1, TGFA, TGFBR3, TGM1, THBD, THBS2, THNSL1, THSD1, THSD4, TIE1, TIMP3, TINCR, TIPE3, TK1, TMC5, TMED3, TMEM100, TMEM108, TMEM139, TMEM150B, TMEM156, TMEM177, TMEM178A, TMEM184A, TMEM204, TMEM45B, TMEM59L, TMEM63C, TMEM74B, TMEM88, TMEM92, TMOD1, TMPRSS11E, TMPRSS13, TMPRSS4, TMSB15A, TMT1B, TNF, TNFAIP3, TNFRSF10D, TNFRSF17, TNFRSF21, TNNC1, TNNT2, TNS1, TNS2, TNS4, TNXB, TOM1L2, TONSL, TOP2A, TOP6BL, TOX2, TOX3, TPBG, TPPP, TPX2, TRIM17, TRIM2, TRIM46, TRIM6, TRIP13, TRPC6, TRPV2, TRPV4, TSPAN1, TSPAN18, TSPAN6, TSPAN7, TTLL7, TUBB1, TUBB2B, TUBB3, TUBB6, TWIST2, TXNDC17, UBE2T, UGT8, UHRF1, UNC13D, UNC5CL, UPK3B, USHBP1, VAMP5, VCAN, VEGFD, VGLL3, VIL1, VIP, VIPR1, VSIG4, VSIR, VSTM2L, VTCN1, VTN, VWF, WASF3, WFDC1, WFDC2, WFDC3, WFS1, WIF1, WNT11, WNT2, WNT2B, WNT3A, WNT9A, WT1, WWC2, XDH, XKRX, YPEL4, ZBED2, ZBTB16, ZDHHC14, ZDHHC9, ZFP36, ZNF117, ZNF331, ZNF366, ZNF423, ZNF486, ZNF572, ZNF774, ZWINT

Column: pone.0055596.s002.xls-DEI_list-UP_regulated_in_cancer
Caption: is described in the File S8, and the list of DEGs is provided in **File S2**  List of differentially expressed genes and isoforms (DEGs and DEIs). (XLS)  Click here for additional data file
Genes (413): ABCC3, ACHE, ACSM3, ACY3, ADAM15, ADAM28, ADGRF1, AGR2, AHNAK2, ALDH1L1, ALDOA, AMBP, ANKRD22, ANLN, ARHGAP40, ARHGEF38, ARSL, ATP10B, ATP1B1, B3GNT3, B4GALNT3, BACE2, BARX2, BCAS1, BCL2L15, BNIP5, BUB1, BUB1B, C2CD4A, C2orf15, C6orf141, CA9, CAPN13, CAPN8, CAPNS2, CATSPERB, CBLC, CCDC160, CCNB1, CCNB2, CCNO, CD180, CD19, CD1A, CD207, CD24, CD79A, CDC20, CDC6, CDCA3, CDCA5, CDCA7, CDCA8, CDH1, CDH3, CDK1, CDKN3, CEACAM1, CEACAM5, CEACAM6, CENPF, CFAP251, CFB, CHRDL2, CHRNB1, CHST6, CILP, CILP2, CLDN3, CLDN9, CLIC6, COL10A1, COL11A1, COL17A1, COL1A1, COL3A1, COL9A2, COMP, CP, CR2, CRABP2, CRLF1, CST1, CST2, CTHRC1, CXCL13, CXCL14, CXCL17, CYP24A1, DEPTOR, DERL3, DNAJC12, DNAJC22, DOK5, DPP4, DSP, DST, ECT2, EEF1A2, EFHC2, EFNA3, EFNA4, EGLN3, EIF3C, ENAH, ENC1, ENPP3, ENPP5, EPCAM, EPHA10, ERICH5, ERN2, ERO1A, ERV3-1, ESPN, ETV4, F2RL1, FA2H, FAP, FBXO16, FBXO32, FCGBP, FCRL2, FCRL5, FDCSP, FERMT1, FGF11, FHL2, FOXA3, FRK, FUT2, FUT8, GALNT14, GALNT6, GALNT7, GCNT3, GFRA3, GINS2, GJB1, GJB2, GLB1L2, GLB1L3, GMDS, GOLGA7B, GOLM1, GPR160, GPR87, GPT2, GREM1, GRHL1, GRHL2, GSDMB, GSDMC, H2AC8, H2BC5, HABP2, HCAR1, HELLS, HHLA2, HKDC1, HMGB3, HOOK1, HOXB2, HOXB7, HOXB9, HOXC10, HOXC11, HOXD1, HS3ST1, HS6ST2, IGF2BP3, IGFBP2, IGLL5, IGSF9, IL13RA2, INAVA, IQGAP3, ISLR, ITGA11, ITGB2, KCNK5, KCNMB3, KCNN4, KDELR3, KIF11, KIF20A, KIF26B, KIF2C, KIF4A, KLHDC7A, KNTC1, KRT15, KRT16, KRT80, LAD1, LAMB3, LAMP5, LAPTM4B, LDAF1, LGI2, LGR4, LGSN, LRRC31, LSR, LY6D, LY6K, MACC1, MAD2L1, MAGED2, MAL2, MANEAL, MAP1LC3A, MAP7D2, MDK, MELK, MESP1, MEX3A, MFSD6L, MIA, MMP1, MMP10, MMP11, MMP7, MND1, MPZL2, MROH6, MSI2, MUC1, MUC20, MUC21, MX2, MYBL2, MYBPH, MYEOV, MYOF, MZB1, NAALADL2, NASP, NCAPG, NCCRP1, NDC80, NECTIN1, NECTIN4, NEK2, NHS, NLN, NQO1, NT5E, OCIAD2, P2RY6, P4HA3, PAFAH1B3, PCDH7, PCLAF, PCP4L1, PCSK1N, PDGFC, PDIA4, PDK1, PDXDC1, PGM2L1, PIGR, PITX1, PLA2G4E, PLAT, PLAU, PLEK2, PLEKHG7, PLEKHN1, PLEKHS1, PLK1, PLOD2, PLPP2, PNMA8A, PNOC, PODNL1, PODXL2, POF1B, POU2AF1, PPP1R14D, PPP1R1B, PRDX4, PROM2, PRSS22, PSAT1, PSD3, PTK6, PTPRH, PYCR1, QPRT, RAB19, RAB26, RAB27B, RALGPS2, RAMP1, RECQL4, REEP6, RET, RGS17, RHBDL1, RHBDL2, RHOV, RHPN1, RMI2, RNF43, S100A2, S100P, SACK1A, SBK1, SCIN, SCUBE3, SEPTIN9, SERINC2, SERPIND1, SEZ6L2, SFRP2, SGK2, SGPP2, SIX1, SIX4, SLC11A2, SLC17A9, SLC25A10, SLC27A2, SLC2A1, SLC39A11, SLC41A2, SLC50A1, SLC5A3, SLC60A1, SLC6A3, SLC9A7, SLFN13, SMPDL3B, SOWAHB, SOX2, SOX4, SPACA4, SPAG4, SPDEF, SPINK1, SPINT2, SPP1, SPTB, SPTBN2, SRD5A3, SRI, SRPX2, ST14, ST6GALNAC1, STEAP1, STK32A, STK39, STX1A, STYK1, SULF1, SULT1C2, SYT7, SYTL2, TBX15, TBX6, TENM4, TEX9, TFAP2C, TFF1, THBS2, THNSL1, TK1, TLE6, TMEM156, TMEM184A, TMEM45B, TMEM59L, TMEM63C, TMPRSS11E, TMPRSS13, TMPRSS4, TMT1B, TNFRSF17, TNS4, TONSL, TOP2A, TOX3, TPX2, TRIM2, TRIM46, TROAP, TSPAN1, TSPAN6, TUBB2B, TUBB3, TXNDC17, UBE2C, UBE2T, UCHL5, UNC5CL, UPK3A, VCAN, VEZT, VIL1, VSTM2L, VTCN1, WFDC2, WFDC3, XDH, XKRX, YWHAZ, ZBTB18, ZNF117, ZNF486, ZNF572, ZNF774, ZWINT
